Gene lists read by software from the paper's tables and supplementary files (Rummagene). Names were converted to human gene symbols, whatever the organism studied; row order is not kept.

Genes (5): CLEC16A, PRM1, PRM3, SOCS1, TNP2
Column: v1.xml-Table_1-Unnamed_7

Paper: PMC3360983
